Gene lists read by software from the paper's tables and supplementary files (Rummagene). Names were converted to human gene symbols, whatever the organism studied; row order is not kept.

Genes (5): IL6, TNF, IL22, IL17A, IL10
Column: jir-15-1825.nxml--Cytokines
Caption: which activates STAT3 to promote intestinal tissue repair and restrain intestinal pathogens (Figure 2) (**Table 1**)  The Cytokines of Immunological Pathogenesis of IBDIL-22IL-6IL-12/IL-23IL-17IL-10IL-1β/IL-18TNF

Paper: PMC8928114
